Paper: PMC8831226
Gene lists read by software from the paper's tables and supplementary files (Rummagene). Names were converted to human gene symbols, whatever the organism studied; row order is not kept.

Column: DataSheet_1.docx-5-Official_Symbol_provided_by_HGNC
Caption: Tyramid Reagent Pack (PerkinElmer, Waltham/MA, USA). Antibodies used in this report are detailed in **Table S1**  Click here for additional data file
Genes (26): ANGPT2, CALCA, CAV1, CPA4, CXCL8, FGF7, HGF, HMGB1, ICAM1, IL10, IL2RA, IL2RB, IL2RG, IL6, MUC1, PROC, PTHLH, SELE, SELL, SERPINE1, SFTPB, SFTPD, TNFRSF1A, TNFRSF1B, TNFRSF6B, VWA1
